Source: Rummagene, which extracts columns of genes from supplementary tables. Genes are given as human symbols even where the study used another organism, and not in the table's order.

Genes (5): WWTR1 PIK3CA SOX2 TP63 YAP1
Column: elife-57761-fig3-data1.xlsx-Figure_3A-Figure_3A_-_CRISPR_scores_for_plotting_heatmap
Caption: All raw data related to Figure 3 and its figure supplements on analysis result of YAP1 and WWTR1 as fitness genes for OSCC

Genes (357): PDHA1 PPP2R2D NUP54 SNRNP200 RTRAF DYNC1H1 CDC5L HNRNPC UBB PRKAA1 CCT8 DDX49 RPL35A RPL37 EIF2B3 RPS20 MMAB KICS2 RBMX CCT6A RPL27 SUPT6H LSM6 CAP1 GNL3 ZNF160 TOMM40 ETF1 RPL31 RPS6 MAPKAP1 NUDT21 PRPF3 CCT4 DNTTIP2 GABPA UBL4A SNRPB COPE HPS5 RPP40 RPS9 TPR SF3B4 DYNC1I2 SDAD1 GLYR1 EIF1AX RPL36 MED30 PSMC2 NAA38 BIRC6 CPSF2 ZBTB48 TRRAP ACTR6 PRPF8 PDE8A RPL10A POLR2F RPL14 SF3B3 PSMB3 EIF3D ALYREF BRIX1 RPL19 RPL18A XAB2 PSMB6 PSMD13 NAPA MED14 PCBP1 SF3A2 PSMA6 XPO1 RPS17 MTX1 POLR1B POLR2D EIF3A RPL7 PSMD4 RILPL2 KARS1 NUP205 ERH VCP GEMIN2 HNRNPK ZNF207 GMPS RPS19 SF3B2 BPNT2 RPL30 PRPF38A EIF6 SRRT DDX18 AP2S1 RPS5 NUP58 RPS24 ARL5B CPSF3 RPL13A SF3B1 PSMA2 ZC3H18 PRKDC SFPQ U2AF2 EIF2B2 RBM22 RNF139 OPA1 TUBB RPS3 USP39 SNRPD1 TBCE DNM2 SNU13 NXF1 TUBGCP2 PSMB5 COPA RPS27A ZFR HSPE1 DNAJC1 HSPA9 RPS13 RBM14 RRM1 SRCAP RRM2B RPL24 LUC7L3 C11orf24 CILK1 PHYH RPS3A LIAS SMC1A CLTC EIF3I TRIR PSMA4 PRPF18 SON PARN MRPS31 CTDNEP1 SNRPC RPS15 NUP133 HAUS1 RPA1 COPS4 CCT7 FLAD1 DDX46 LZIC EIF4E CHMP2A PSMD1 YY1 SNW1 ACTL6A TIMM10 COPS2 EIF3C RBM25 SRSF3 TDRD3 RPS7 NT5C2 VTA1 RPS4X PSMD11 AQR RPL23A ERAP1 UBA1 PREB JMJD1C SUPV3L1 MTREX RPL4 PSMD12 IARS2 PSMC3 COPB2 PPIE RPS26 STRN HNRNPM FTSJ3 COPS8 U2AF1 NPTN MED12 CHD4 TFIP11 EIF2B4 MAPK6 RPS15A ANAPC5 SMC3 LARS2 EXOSC10 SNRPD2 EIF3E RPS14 RPP38 NUP98 MSANTD3 PABPN1 RPA2 PSMA3 DDX54 CCNK RTF1 ZC3H13 PRKAB2 RPS11 NEDD8 JADE3 RUVBL2 DDX51 KPNB1 RPL13 PPP2R1A PRUNE1 IFT25 PSMC4 CDC40 PRPF19 NUTF2 RPS18 NUP93 RPL10 EIF4A3 PHB1 RPL3 ATP6V0D1 DKC1 DARS1 TUBA1B SRSF1 RBM17 SRBD1 EEF2 NAA10 RPL12 DDX21 TBC1D25 PLAGL2 RPL35 RANBP2 RPL7A ATXN7 RPL26 PSMD2 DDB1 RPL6 RPS12 CSE1L RPS25 TCERG1 RPL5 PAFAH1B1 RPL38 HNRNPL HEATR1 SF3A1 XIAP HAUS7 IMP4 EIF3H CCT5 RPN2 SSR1 PAPOLA SNRNP27 WDR12 PHF5A LSM4 SUPT5H POLR2I PPP5C CDK17 RPSA NAPG COPS6 RPL32 RPL37A MTFMT DLG5 RPLP2 SF3B5 THOP1 GFUS COPB1 BOP1 INTS9 RUVBL1 PSMA1 EIF2S2 RPLP0 COPZ1 NCBP1 FDPS RPL11 CCT3 PFN1 BPTF RAN EIF3B PSMB2 POP5 EIF3F NACA ANAPC4 SKIC8 COX10 DYNC2I1 KRAS GAR1 TSEN2 EIF5B EIF3G EFTUD2 RPL34 PCBP2 GAPDH IQGAP1 RPS8 PSMC1 PFDN2 SRFBP1 INCENP WDR33 PHB2 PSMD7 PRPF31 HNRNPU RPL18 CCNG1 SLC25A43 GTF3C4 ARCN1 ISCU
Column: elife-57761-supp2.xlsx-Supplementary_file_2-Supplementary_file_2_-_List_of_core_fitness_genes_from_four_different_sources
Caption: in at least one cell line and following the removal of core fitness genes (**Supplementary file 2**)  List of core fitness genes from four different sources

Genes (680): POLR2C PSMA6 GABPA PSMD3 COA5 GMPS POLR2G TFAM HNRNPU RBM14 MRPS34 PRPF31 SLC35B1 SEC13 RUVBL2 OGT SART3 EIF2S3 NELFB MYBBP1A UXT MRPL57 PTPA TARS1 OGDH PRPF8 SRRT CDC20 RPS16 TOP1 CIAO3 GUK1 TTC27 ARCN1 CCNK UQCRC1 RPL8 SF3B3 GRWD1 MVK MRPL46 RFC4 POLR3A EPRS1 TUBGCP6 POLR3K TXNL4A CDK7 WDR25 RPL18 DHPS THOC3 SRBD1 PRELID1 NUP155 PMPCA EEF2 UQCRFS1 H2AC18 NAA10 DDOST ATP5MF-PTCD1 TBCD RPL18A TXN TICRR EXOSC6 KIF23 DHX15 AHCY TIMM13 ERH SNU13 ATP5F1C IGBP1 TRAPPC3 SRRM1 CDK9 LRR1 RAE1 TRAPPC1 UBL5 DDB1 RPL36 SEH1L RNF20 HSPD1 NUP85 CLNS1A COX4I1 PFN1 NUDT4 RRM1 MRPS24 TUFM ALG14 RRS1 CDC27 MDN1 SRSF2 VPS25 RBM8A UBA52 PSMG3 RPS6 NKAP WDR12 CTDP1 CNOT3 TANGO6 IPO13 TCP1 ANAPC4 NCBP2 HNRNPK MRPL45 GMPPB TRIAP1 NLE1 CPSF1 TTI2 RPL30 CMPK1 WDR3 COX15 PLK1 SARS2 PSMA3 CCT8 RAD51D GTF3C5 KANSL3 SRSF7 KRR1 DDX49 DBR1 FARSB CIAO2B FARS2 DDX20 SF3B5 ABCE1 PREB RPL11 RPL24 ARL2 DKC1 UBE2N RPL6 TUBGCP3 MCM4 MRPL28 COPZ1 PSMC3 COPB2 RPL19 CPSF3 MRPL53 PLRG1 PHF5A RAN EIF3I CDC16 TUBGCP2 EIF5B RFC2 CYCS GINS3 MTG2 RPL27 GNL3 DOLK DDX47 ERCC2 GPS1 EIF3C DIMT1 PHB1 SRSF3 SRP19 RPL10A AFG2B CDK1 PRMT5 GTF2H2C CHAF1A EIF5A COQ4 PPAT VPS28 RPP38 RPS18 DCTN5 DNAAF10 RNGTT MSTO1 ATP6V0B WARS1 AQR POLR2E CDC37 ABCF1 TOMM40 RABGGTB MED12 TPT1 CDC123 ELAC2 NDUFA13 HAUS5 ATP6V1E1 TIMM44 UPF2 PRPF19 RANGAP1 INTS3 NDC80 GRPEL1 MPHOSPH10 CCT6A BUB3 UBTF COX5B KPNB1 SKP1 DDX56 ZMAT5 UROD TAF6 SNRNP27 EIF2S2 POP5 NCBP1 DHX8 NUS1 GINS2 PSMA2 GINS4 ATP5MG NOC4L IMP3 CCNA2 RPS5 RCL1 SDAD1 CFAP298 DDX18 MED27 RPL14 VCP PSMD12 ADSS2 ZPR1 SNAPC1 RACK1 NXF1 WDR33 PRIM1 BANF1 EFTUD2 CDC73 NSF NUDC COX11 DONSON CLP1 TAF1B NOL9 OSGEP SNRPD1 WDR77 HYPK PRPF38B GTF2H4 RAD21 CHMP6 PSMD14 SNAPC2 AURKB COPB1 NAT10 BUB1B SUPV3L1 ACTR10 ATP6V1A VARS1 PSMB4 DAD1 ISG20L2 POLR2B SNRPF HDAC3 ATR UTP20 PGAM1 WEE1 USPL1 GTF3C2 EIF6 WDR70 ILF3 ATP5PO NOP2 SYS1 NVL HARS1 GTF2B COX10 YRDC PRELID3B GEMIN5 NOL10 LSG1 RPS19 U2AF1 NUDCD3 FTSJ3 ECD MCM3 THOC2 DHX37 PSMA4 RTCB RMP64 ATP5F1D SYMPK CCT3 MASTL PPIL2 UBE2L3 DPAGT1 SUPT5H NIP7 GTF3C1 MMS22L MED11 POLR1C NUP214 RBX1 COPA TIMM10 RRP12 PWP2 TNPO3 NAA50 UTP23 NUP160 CDT1 NARS1 GART ZNF574 CCNH DNAJC9 LSM7 LARS1 SBNO1 HEATR1 DDX55 ATP6V0C TOMM22 DNMT1 LTO1 POLR1A PSMC5 NAMPT PPWD1 RPS23 THOC5 DYNC1I2 IMP4 KRI1 PAK1IP1 SUPT6H MAD2L1 GPN3 SNRNP25 ELL RPL35 PSMD13 AARS1 SF3A2 NUTF2 ERCC3 RPL23 CHERP MCM5 ORC6 TMEM258 NOP9 DHX9 HNRNPC RPP21 POLR1B SPC25 BUD23 LAS1L SDHC UTP25 PAICS NEDD8 CCT5 CDC5L EIF3A DDX10 SPC24 POLR2L GFM1 RBM17 PSMA7 PGK1 CHAF1B COX6B1 LSM11 SF3B2 NUF2 SF1 TTC1 TUBB MCM7 HSPA9 RPS2 CRNKL1 PSMD4 PNKP USP5 SNRPD3 YARS2 INTS8 SSU72 EIF2B1 CTR9 USP39 MED30 PCID2 TSR1 PPAN RPL4 MRPL38 ALG1 RPS8 NPLOC4 PRPF4 EIF3D TTI1 CHMP2A TSLIG1 GAPDH TOP2A DIS3 TFRC FAU SNRPA1 TONSL RPL27A RPL35A DNAJA3 GTF3A SAE1 PSMB1 RPS12 NMD3 NUDT21 RPL3 MYC NUP133 SNAPC4 ACTR2 RBMX H2AC14 DDX21 DDX41 U2AF2 SNRNP70 PSMC6 ACTB FNTA HSD17B10 RPLP0 WDR75 CENPC ATP5F1A MRPL18 RPS7 POLR3H RPLP1 WDR74 TBL3 MAK16 NOL6 XAB2 TRMT5 RPLP2 ANAPC5 ROMO1 SNW1 PSMA5 SMC1A EIF3G RPS21 CCT7 RAD51C ATP2A2 ZBTB35 GTPBP4 MARS2 PTPN23 ANAPC2 TELO2 CHEK1 PSMB3 UBE2M ADSL SNRPD2 ISCU CTPS1 SF3A3 NAPA EXOSC2 CINP RPA2 DNM2 EIF2B5 HCFC1 TRRAP RPS20 CENATAC BUD31 TUT1 PCNA SS18L2 EXOSC3 MEPCE PSMB7 RFK CLTC PKMYT1 NOP56 ARIH1 CENPA POLR3C SKIC8 UPF1 MAGOH KIF11 POLR2A INTS9 WDR43 SMC2 YARS1 TIMM23 NMT1 RPF2 RACGAP1 TRNAU1AP EXOSC8 POP1 CMTR1 YJU2 DDX27 RBBP6 NAA38 COPS6 POLA2 PABPC1 POLR2D POLRMT DHX33 RCC1 XRCC6 ATP6V1D GSPT1 UBA1 PRPF38A DGCR8 GGPS1 CPSF2 COPS3 LSM2 SF3B1 MCM3AP DLST NUP93 SMU1 CCT2 HUWE1 METTL16 SACM1L PSMD11 PAFAH1B1 GTF2H1 SAP18 CKAP5 UTP4 CPSF4 DMAP1 ALG2 EIF2B3 KARS1 PGGT1B SPOUT1 POLR2I SNRNP200 IARS1 RPL13 RPS11 KAT8 PSMC2 FARSA MRPS14 ACTL6A PSMA1 PPP2CA BIRC5 HNRNPL CEBPZ SMC4 NOP16 CIAO1 LUC7L3 NOL11 SNRNP35 XPO1 SLU7 BYSL CSE1L UTP15 RPS3 TUBG1 TRMT112 CFL1 PUF60 EIF4A3 MRPL4 DTL MED18 FNTB POLR2H RHEB PRMT1 PMPCB PPA1 LONP1 RPS15A PSMB2 PHB2 RPA1 HJURP EIF3B SAMM50 GEMIN8 PSMD1 CCT4 RARS2 RPL12 TPX2 PPP4C HAUS1 EXOSC7 EXOSC4 SRSF1 HINFP RPS13 VARS2 NSA2 INTS1 MRPL43 NHP2 PFDN2 AIRIM RPL37A DHODH ATP5F1B LSM12 NUP88 EIF2S1 RIOK2 RPS4X RFC5 DTYMK RRP1
Column: elife-57761-supp2.xlsx-Supplementary_file_2-Unnamed_1
Caption: in at least one cell line and following the removal of core fitness genes (**Supplementary file 2**)  List of core fitness genes from four different sources

Genes (575): KRTAP4-11 RPL5 ANKLE2 SENP6 EIF3A CDC5L ALG11 DYNC1I2 UPF1 NOP16 SSRP1 THOC3 NVL RUVBL2 RPL35A PSMA5 TXNL4A DYNC1H1 NIFK SF3B4 RPSA SF3B6 EIF1AX LCE1E TFIP11 RPL8 VARS1 RPLP1 RHEB EPRS1 GPN2 SBDS DUT SNAPC1 RPS15 CTDP1 USP39 POLD1 ATP6V1A RBX1 CHERP CENPE COPS5 NCAPG ARL2 RNGTT RPL27 CENPW MCM3AP GGTLC2 NARS1 PHF5A RPS6 WEE1 LSM7 NEDD1 BRF2 TARS1 UBTF UTP20 RBBP6 PLK1 TOP2A MAT2A KIF23 DARS1 TCP1 PAM16 POLD2 CDC6 ATP2A2 SACM1L RPLP2 PSMA4 HSPA9 PSMB2 SNRPD2 GTF2E2 DAD1 CDC20 SNRNP70 PSMD6 NPIPA5 EIF4A1 WARS1 GOLGA6A PSMB5 ATP6V0C NSA2 SEC61G U2SURP HAUS6 RABGGTB RPS7 SNU13 RSL1D1 BIRC5 BUD23 SUPT5H POLR2K CHMP6 TNPO3 HNRNPC MCM3 NUP214 HMGCS1 SNRPB VPS28 CENPK RPL7L1 INCENP CDC16 PES1 MED31 EEF2 TONSL TSG101 LARS1 CCNH MCM5 GTF2A2 GTPBP4 RPL35 SNW1 NUS1 ARCN1 RTF2 POLR3F PHAX RACGAP1 PSMA3 EXOSC9 PRPF8 HEATR1 RGPD6 PUF60 RPL15 HAUS5 LSM2 RCC1 LSM3 PRPF6 DHDDS EIF5 THOC2 RAD51 KANSL2 PSMD11 SLU7 XRCC6 CCT6A RPL14 NOP58 TUBGCP3 PRELID3B TRMT112 TSR2 POLR2A COPB1 POLA2 SDE2 ANAPC1 PRPF38B GINS1 YAE1 H2AC14 POLR2I TBC1D3F SPC24 EIF3F NUP133 SRBD1 SNRPD1 CCT7 TOPBP1 TUT1 EIF2B2 ACTR2 CENPN INTS9 SPOUT1 RBM14 MFAP1 MCM7 RFC3 URI1 WDR75 GINS4 GSPT1 RPL18A MPHOSPH10 SNRNP200 PRPF40A DTYMK RPL13A SRSF3 YJU2 UBB UPF2 PSMB1 PSMC3 RPS18 AQR SUPT6H RPL22 IMP3 EEF1A1 SF3A1 SART3 POLR3B NUTF2 RPL26 RPL30 RRM2 RNF113A H2BC3 RPAP1 RPL31 DDX47 RPS19 RPS27A DDX20 SPC25 POLR2B NUP160 RPS28 CARS1 PRAMEF6 CDK1 DHX37 POLR2D SF1 ORC6 WDR33 FARSA KRTAP5-10 PPWD1 DONSON PSMA6 RPP38 RRN3 NUP155 CSTF3 HNRNPL RIOK2 H2BC15 RPL37A MYC RPS5 NUF2 PSMB3 SRSF7 HAUS4 RPS2 WDR43 NCBP2 TUBA1C SRSF2 NUDT21 ANAPC2 MZT1 GNL3 DHX8 NAA50 NIP7 RPL17 H2AC17 NUBP1 ALYREF LSM4 ZBTB35 UBE2I PWP2 TRAPPC8 UTP15 SFPQ DIMT1 ATP6V1B2 POLR2H TUBB DBR1 EIF2S1 MED14 CDC27 BUB3 U2AF2 RPL19 NSL1 MAD2L1 POLR2L COPA PCNA RPA3 VPS25 PRIM1 RPL18 SPDL1 NEDD8 PRPF38A RPL36A GPN1 CSE1L CLNS1A RPS23 SMC4 RPS4X CWC22 PSMB6 YARS1 ANAPC4 H2BC9 TOP1 POLR1F ATP6V1E1 SF3A3 PSMD14 RPS12 POLR2F PSMA1 XAB2 H2BC11 CENPC SYMPK USPL1 EIF3D HNRNPK SS18L2 FBXO5 RPL23A PSMD3 POLD3 OGT SNAPC3 CKAP5 EXOSC3 CDC23 RPL6 COPZ1 PRPF19 THOC5 CCNK PLRG1 SF3B3 BANF1 DHX16 VCP PSMA2 NKAP TRAPPC3 EIF2B4 CDT1 CDK11A EIF6 RFC5 SDAD1 POLR3A UBL5 GRPEL1 RRP9 CIAO3 KRTAP5-6 TIMELESS PISD CCT2 SNRNP27 CDC7 CHAF1B PAFAH1B1 RBM25 FAM86B1 ERH PSMC4 MAK16 CCT3 RPS9 SUPT16H DTL RPA2 RSL24D1 SF3B2 SCFD1 LSM5 MED28 KIF11 RPS15A DDB1 RPL11 RPL12 BCL2L2-PABPN1 INTS4 RFC4 SNRPE LAS1L PSMC6 LTO1 CCT5 U2AF1 RPL21 HINFP ECD PSMD12 ELOB RPA1 RPL34 EIF1 CRNKL1 NAPA MTBP DDX18 ZNG1A POLR2E RPS8 SMC2 DDX56 CDK7 POLR1C RPS21 NRF1 RPS13 SRSF1 PSMA7 CDC123 FCF1 RPL4 COPS2 MED11 KAT8 PSMB7 COPB2 WDR70 EIF3B TUBGCP4 ABCE1 NRDE2 MEPCE PGAM4 GTF2E1 SMC1A DHX15 FARSB RPS11 ATP6V1D HAUS1 LUC7L3 RPL7 PCID2 DHFR2 ERCC3 ISCU SEC13 MDN1 PHB2 CHMP2A NPLOC4 NOP56 CDK9 SF3A2 UFD1 ARIH1 PRC1 MED30 RRM1 NOL10 POLR2C RPL27A EIF2S3 WDR12 AURKB ALG2 RANGAP1 RPF2 PDCD7 MCM2 ATP6V0D1 CHEK1 EIF3I SRP19 RBM17 SSU72 EIF2S2 PSMC1 CLP1 RACK1 INTS11 POLR1B TUBA1B NSF TRAPPC2 PFDN2 YBX1 PSMD2 BRF1 RAN MED6 POLR2G KIN TTC27 CENPM CCT8 ABCB7 NAT10 PHB1 UBA1 RPL23 ESPL1 MED27 NAA38 PPIL2 KPNB1 CDC45 RPL13 RPS20 EIF2B5 RPS16 SNRPD3 ANAPC10 DYNLRB1 SMU1 RPL3 TICRR BCAS2 RPL36 ELOC SNRPA1 CPSF3 PRELID1 RPS24 RPL38 CACTIN HCFC1 RPS14 PKMYT1 AAMP RPL10A EIF4E PLK4 MTREX EIF2B3 CTCF EFTUD2 RPS3 RBMX EIF4A3 COPS8 HAUS3 ACTR10 SNRPF TUBGCP2 GINS2 NCBP1 NUP85 NMD3 RPLP0 RCL1 CDC37 RPL32 MED4 SNRPG MED20 UBA52 PSMB4 GTF2B SF3B5 DDX54 CDC73 KRTAP9-4 INTS2 IGBP1 RIOK1 KARS1 SRP54 DDX10 CPSF2 CHAF1A CFAP298
Column: elife-57761-supp2.xlsx-Supplementary_file_2-Unnamed_2
Caption: in at least one cell line and following the removal of core fitness genes (**Supplementary file 2**)  List of core fitness genes from four different sources

Genes (1806): PSMD8 STRAP RPS14 ATP2A2 ACTR10 PAK1IP1 POLRMT THAP12 BCS1L CPSF3 DHPS PPP4R2 RTTN CFAP20 NXF1 ERH NAGLU GRWD1 ISY1 SCGB1C1 CFAP298 TIMELESS VHL PHB1 HAUS4 WDR74 NOMO3 EEF2 HSD17B12 UTP23 CRCP URI1 TM7SF2 POLR2I NOC2L SNAPC2 KIF14 NLE1 POLR3C SFSWAP NUBP1 NUP160 SCAP SAP130 PPP4C CAPZB KTI12 YTHDC1 ALG11 HNRNPC DNAJC11 CNIH4 TSR1 RPN2 NCBP2 GNL3 INTS5 DNTTIP2 SMC2 U2AF1 WDR1 CDAN1 NAPG ILF2 GMPS SNIP1 EXOSC1 TIMM44 ARPC4 UQCRB NUP133 IK PPP1R7 TELO2 GGPS1 NUS1 RPS3 RPP14 POU5F1B CHCHD2 KRR1 POLR1E PSMD3 CRNKL1 OSGEP FAM133B COG4 THG1L CMPK1 BYSL SMC3 SRP19 YAE1 MAX SNW1 RBM42 CSTF1 KPNB1 NUP54 TREML2 BUB1B PDAP1 MED4 SPATA31A6 INTS4 YPEL5 UPF3A MED30 RFC3 SRPRB MINDY2 GBF1 AGAP5 RBBP8 SASS6 UBE2D3 HDAC3 NPM3 RPL38 PRPF31 WDR77 C1QTNF4 USF2 LPA CDCA8 HNRNPR PPP2CA ANKRD11 TUBGCP4 HOXC10 URB2 MRPL38 TRIAP1 SFPQ CUL2 YEATS4 NPLOC4 TRAPPC3 TUT1 METTL16 PTCD3 CEP192 ANAPC1 COX15 TIMM9 VCP UBR4 DDX11 NUDT4 ABCE1 PSMD4 POLR1C RRP12 UFD1 TUBA1B MED7 THAP1 DDX51 SF3A3 NDUFA2 GINS1 RINT1 SNRPB BANP ARL4D ACTR6 HNRNPU UBAP1 ARGFX MFAP1 NOS1AP RPAIN TAF7 SNRPD2 KATNB1 RRN3 AAAS MST1 RNMT PI4KA EEF1G ASF1B MRPS5 CENPW MRPL21 KIN SIN3A UBL5 POLR2H ZBTB11 NDUFAB1 SINHCAF MRPL28 ADRM1 SYMPK ZRANB2 THOC3 DRAP1 TRNP1 GFM1 UTP20 KRT8 CDK9 CCDC174 PYM1 NPB GFER NBPF3 SDAD1 RPL5 LRPPRC TXNL4A TAF1B SNRPA1 RPS8 PWP1 LSG1 TARS2 SEC61G RPL12 ICE2 MCMBP USP37 MRPS24 NFATC2IP INTS6 NOP53 EIF2S2 BCAS2 USP17L5 SMARCB1 PSME1 WTAP TRMT112 VPS51 SRF ELP3 CDC23 TOMM20 DDX47 RPL27A TBCE PRAMEF6 CDC26 RPP21 COG2 PSMD12 SRP54 DDX46 HAUS6 WDR5 PKMYT1 ESPL1 EMC1 GET3 RCOR1 ZNF830 ELP1 NKAPD1 FRG2 MED10 EIF3F RPL28 NDUFAF3 ARCN1 RPL35 PCBP2 RPL23 MRPL27 RPL6 OR4F21 TMEM240 HAMP DAD1 SURF6 ARGLU1 HNRNPM SEC16A SNRPC COA7 ATP5F1D MED20 TEN1 HJURP POLE ATP5F1E PSTK TAF1C CBLL1 EIF2B2 ZNF468 COPG1 LENG8 MTREX CPNE7 SNRNP70 AAMP GNB1L RANGAP1 DRG1 FCF1 CEBPZ SEPHS2 PPP1R11 DCTN6 STRIP1 GTF2A1 CCDC137 ZCCHC9 PPIA SCFD1 RBM25 EXOSC2 MIOS HARS1 RRM2 RRM1 SRSF1 TARS1 MRPL19 TOMM40 CPSF2 LSM4 AFG2B TUBB SRSF10 ANAPC2 H2AC4 ZNHIT3 IFITM3 GOLGA8K ZBTB17 GTF3C5 XRN2 GTF2H4 NUDC NRDE2 ATP6V1F MRPL10 WDR12 VARS1 RPS16 TSG101 POLA2 RTCB FAF2 PAXBP1 RANBP2 PEF1 SRBD1 DCTN4 MED31 COG3 PSMA4 DDX19A UQCC2 POLR3A LSM11 UQCRH AKIRIN2 NAA15 SMG5 NUP43 DOHH OR7A17 RPL36 ALG2 SDHAF2 FDPS MRPL39 KRABD5 LTBP3 PSMB3 RPP40 CEP43 RPL37 MVK LCE1E CDC37 RBBP4 SDC1 ARL2 RPL23A WDHD1 METAP2 SSU72 UNC45A VIRMA SYS1 WDR82 H2BC15 LSM2 POLE2 AURKA EIF2B1 DYNC1I2 DPM2 CDC27 CARS1 ARFRP1 RPAP3 EXOC1 DDX24 MRPL41 PABPC1 SMNDC1 TIMCC DDOST CBLN1 ZNHIT2 EIF4E TFIP11 SBDS SRPRA FOXL2 NMD3 CACNB3 ADAT2 UTP15 BUB3 CCNK HLA-C SEC63 SHQ1 SF3B4 WARS1 KCNA10 SACM1L NEDD1 USPL1 CPSF4 IPO11 CIAPIN1 EIF6 RPS5 AP2M1 NFS1 H2AC8 SEC13 RPS15A SMU1 EARS2 MRPS9 NPAT PSMC3 METTL17 FARSB DPPA5 ERCC2 ROMO1 ATP6V1G1 TFB2M PRELID3B UTP4 CHCHD4 DHDDS PPWD1 PPRC1 MED8 MMS19 BRD4 TCERG1 THAP11 POLR2G LCE1C HS6ST1 PSMD14 TUBE1 KRI1 CHERP MRPS23 POLR1A CWF19L2 NEDD8 TTI2 MCRS1 TEDC1 SNRNP40 POLG2 AHCTF1 RBM48 DPAGT1 BAP1 CDK7 EEF1B2 VPS33A SNRPF FNBP4 CWC22 RMI1 TBCD UNC50 NFYB ACIN1 SLC9B1 AGAP6 RPL26 EXOSC6 TAMM41 TFDP1 EIF2B5 RPL14 STIL RAN SP2 RUVBL2 RRP15 TPT1 RFT1 CRIPTO MRPS7 SPDL1 DDX55 MAD2L1 GAR1 OR2T29 UPF1 SNRPG RPL31 ISCA2 BUD23 RPL3 ZFC3H1 HYPK MAU2 RNPS1 LARS1 NCAPG NCAPG2 HEATR1 PPP1R15B TUBG1 SART3 EIF4G1 H2BC13 FBL TUBA1C TRMT5 NDC1 PRPF19 PDCD11 NOB1 NPM1 CDC42 GOSR2 DHX15 UBR5 CDC20 RBMXL1 MED21 INTS1 PSMD11 BRCA1 ANAPC4 ABCF1 GNL2 SMARCE1 CHORDC1 OLFML3 CHMP5 WNK1 PPP1R8 RAC1 SNAPC1 RPL17 NUDCD3 TIMM13 LRRC37A3 POLR2C ZMAT2 GRPEL1 SF3A2 PRMT5 DDX6 ACTR1A IARS2 DDX18 ICE1 CHMP1A TAF6 ACTB ANAPC5 DDX10 TIMM29 NUP35 RPS6 POLR3B RBM8A SDE2 SBNO1 NUP85 TRAPPC4 EXOC5 PSMD1 EPRS1 HSPA9 CDC123 ACTL6A PFDN1 SNRNP48 POLR2B HMGA1 ZNF407 RPAP1 BUD13 GTF3A MCM5 NCAPH SRRM1 CCND1 TCOF1 AQP7 COPS3 ATP6V1C1 NUP62 EIF3A DONSON CSTF3 RPS12 ATP6V0C TBC1D3B NOP16 MTPAP RAD17 ATP6V1B2 OR4N2 PREB DTYMK PDCD5 EIF5A KIF18A DYNC1H1 GLRX5 NUBP2 PTK2 FIP1L1 DNAJC9 BMS1 TAF2 CCT2 DHX8 ATF4 BUB1 GEMIN5 PFN1 YEATS2 POLR2E PPP1R10 JAZF1 UROD DDX52 IMP4 SNRNP25 OGFOD1 KDM8 TERF1 CENPT YJU2 ANAPC11 COX6C EIF4A1 NOC4L RIC1 UTP18 RBBP5 SNU13 LSM5 RMP64 SF3B2 PDE4DIP THOC6 RARS1 MYBBP1A MKRN1 NDC80 CLP1 RNF168 COPS2 PAFAH1B1 ZPR1 LSM6 MPHOSPH10 OR2T5 PSMC2 DCTN5 EIF5 ATP5ME MSTO1 HAUS5 CHMP4B RBM28 ZFP69B PRIM1 CFDP1 GSPT1 EIF2B3 SUPT6H EXOC4 MRPS14 TBCC NOLC1 HSF1 CNN2 CTDP1 CPOX RPS17 PRORP LRRC37B MCM6 DCLRE1B TTC27 TANGO6 MCM3AP UQCRC2 ECT2 DBR1 RPTOR TBC1D3H MOG HSPD1 URB1 TTC1 CHCHD1 NSL1 INO80 EEF1A1 RPS13 PELP1 SDHD WEE1 EXOSC4 NUP88 ARMC6 RNPC3 COPS5 EXOC7 DDX49 GEMIN7 SYF2 BIRC5 INCENP C1D PPIL2 ANAPC13 WDR33 PSAT1 UBE2I CBX1 ORC1 SNRNP200 REXO2 CDK11A NOL7 PGS1 GPS1 IARS1 GEMIN4 POLD1 GTF2H1 GPN2 COG8 ANKRD36 PNPT1 WDR24 NAE1 METTL1 PPIE SKP1 TRRAP CSNK1A1 UBA5 RAE1 DNM2 ARPC3 FOXD4L6 SLC7A6OS PTMA ZNHIT6 RNF14 USP10 INTS13 DYNLRB1 ACOT12 RPS2 RPS28 ZNF317 NPEPPS CS SLC39A7 ARF4 U2SURP TBP MRPL4 TEPSIN NMT1 RAD51 RABGGTB U2AF2 PUF60 RABGGTA MRPL2 MRPS21 RHOQ COX5A NOP10 CNOT1 RBM19 PSMB7 CHMP7 CCT3 KLC2 NOL11 GPN3 ALYREF DDX20 GTF2A2 EIF1AD RNF8 ABT1 GTF3C2 TRAPPC1 LAMTOR4 TAF10 SUPT4H1 CFL1 ZNF687 PAF1 SENP6 EXOC3 GOLGA6A CPSF6 LSM7 GTF2H3 PPARGC1B SDHC PSMB1 TONSL ILF3 SUGP1 TBCA PNN INTS2 NDOR1 ELL ATP5MF EIF3H ZC3H18 NELFE KRTAP4-2 SMG6 GTF2F2 RPS19 RPA1 CNOT9 PSMG1 E2F6 TRAPPC5 KANSL3 MRPL3 PRPF38B CYP4F11 COPB2 DIS3 DHX9 GAPDH RPS11 PELO GTF2B RCC1L MZF1 H2AC13 UBE2L3 SLC25A26 RIOK2 SUPT5H DMAP1 ORC6 PTBP1 NSMCE3 GINS4 POLR2K CTNNBL1 MIS18BP1 CTCF PCF11 PDCD6 PSMA7 UFL1 INTS15 CCAR1 PSMD13 CTU2 EMC4 SGF29 NACA ZBTB35 DSN1 SNRPE ERCC3 UBC COQ4 NUP107 MRGBP CENATAC GINS2 CENPK MRPS35 RBM4 YY1 XRCC3 ABHD11 SPTSSA SLC7A5 SUPV3L1 DHFR MIS12 EXOSC8 CDC6 H2BC18 CTPS1 PSMC5 POGZ PIK3R4 SRFBP1 HYOU1 SMN2 BRCA2 RPLP2 DPY19L2 OR11H1 NAA50 ZNF253 CDK1 SNRPD1 MRPS10 METTL3 UBE2N VPS18 RPSA VPS13D DNAAF10 CCNL1 TUBGCP6 ISCU TIMM10 DHX33 VPS25 PHAX SARS2 RBM39 RUVBL1 CCT8 MRPL12 NDUFB4 CACTIN PSMC4 WDR46 PSMC1 RTF2 H2AC20 RTF1 PSMD2 YKT6 ANAPC15 NRBP1 ESS2 SIGLEC14 PSMA1 CDC45 RPL18A MRPL43 MRPL55 INTS11 IMP3 MYBL2 POLR2L BCLAF1 SKIC8 TFAM PDCD2 MRPL49 RPF2 SLC4A5 RNF20 NUP205 NBAS RPS18 TSEN2 GPR61 PSMG3 RBM22 NOL10 UTP3 RPLP0 VPS28 NUCLEOLIN BRIX1 NSF YBX1 SARNP RTRAF GSTT2B EIF4G2 ELAC2 MCM4 CHMP6 DDN NDUFA6 TMSB10 BORA POLD2 AK6 NUP214 HEMK2 STX18 PIK3C3 TRNT1 SETD2 TPR FNTB TERF2 RFC5 ESPN CDC5L NUP153 POLR1B GPN1 SGPP1 PMPCA POLR3D MRPL16 CYC1 MCM7 MRPS26 ELP5 COPE TRA2B SPCS2 GGTLC2 MRPS16 RPS19BP1 PSMG4 SART1 HMGB1 NSA2 RRS1 CENPC MRPL13 EIF3D PRAMEF5 BUD31 PKM DTL GSDMA EIF1 PC COG6 C1QBP EBNA1BP2 ACTR8 DR1 SNF8 RPL18 BRK1 RPL29 XAB2 ATP5F1B MYC DNAJC8 RSL1D1 DNM1L TOE1 SRRT MAT2A RCC1 FEN1 MOB4 MANF RBM17 POTEG GTF3C1 CCNH SF1 UQCRQ CCNA2 SF3B1 KARS1 NRF1 RPA2 CCT6A NCAPD3 PRELID1 NUP93 AQR WBP1 SUGT1 MRPL50 LAMTOR3 ISG20L2 DICER1 RPLP1 TOP3A MED17 YRDC COPS6 HNRNPK ATP5F1C RPS23 RFC2 RCL1 MTBP NAT10 POLR2D AFG2A NFYC PSMD6 NAA35 H2BC11 LSM3 VPS72 PRPF38A FARSA TEX10 CNOT3 TTF2 RAC3 POLR2A UBTF SNAPC4 RPL7 USP5 LSM8 ZC3H8 IFITM2 MAGOH HNRNPH1 MT2A CDIPT BOP1 ATR ANLN RNGTT NOM1 NIFK GINS3 HIRA INTS8 ZNG1B MRPS34 SPTLC1 HSPA5 FNTA RPS9 TOP1 NDUFB8 KRT10 ELP2 EXOC2 SRSF6 KIF11 NCAPH2 ZNF284 PAM16 WDR25 PRKRIP1 ZCRB1 TTK MRPL53 PRPF6 NOL8 SNAPC3 YPEL1 PDCD7 PCID2 ZMAT5 POLR3F NPIPA5 PPP1R2 EIF2B4 PPP2R3C ZNF207 H3-3A HMGN2 CDCA5 MARS2 PRKRA E4F1 MED9 ZNF133 MBTPS1 THOC1 H2BC14 GCN1 HSP90B1 DDX42 MLST8 SNRNP35 MED18 PMPCB CHAF1B MTOR PFDN4 RPL15 SMC5 GTPBP4 CHMP2A RPS25 BARD1 PSMA6 CHTOP PSMB6 EMC7 NOL12 RAD51D NIP7 ORC4 CENPE DDX56 TIPIN EIF4A3 GTF2H2C SNRNP27 FARS2 CLTC RPS7 PMF1 MRPL15 CAMLG SPOUT1 LUC7L3 POLR1F UBE2M MRPL57 HAUS3 EXOSC7 PTPMT1 LRR1 GEMIN6 CINP SGO1 CCDC86 EIF3I NCKAP1 MYO1H SEC62 CUL1 POLR2J CHD4 EEF2KMT PABPN1 OR4K1 NHP2 DDX5 AARS2 HMGCR HSCB CCNB1 NOP58 NOP2 RRP1 TOR2A TADA3 PSMG2 RPL32 XPO5 TAF5 NUDT21 PPA1 TUBB8 TLN1 CPSF1 CEP85 PPIL1 RFC4 COPS8 POP5 MOCS3 MRPL36 COPA WDR43 NOP56 SS18L2 MED6 TSPYL5 ZNF676 PSMA5 COG1 SLC35B1 KANSL2 SKA1 NELFA MRTO4 NOP9 MMS22L CADM4 CEP131 RPL7A PHF12 GOLGA6L1 KAT8 SNUPN SLC25A10 RPL30 DDX41 PIGH TFRC CDK2 CSE1L ANKLE2 PDPK1 MRPS6 AFG3L2 SRP72 HAUS1 TNPO3 GOLGA6L6 FAM32A SMC4 POLR3K SRSF3 PFDN5 PPP1CA JMJD6 ATP6V1D SUMO2 NCBP1 HGS DPH3 ZNF574 OR7A10 RAB6A TUBGCP3 PNO1 CKAP5 GTF3C4 POLR3E DCTN2 PWP2 EFTUD2 PGD DHX16 DDX54 TBC1D3C TXN CSNK2B MRPS11 NAA20 DCTN1 OTOP1 TOPBP1 USP36 MRPS12 ARMC7 SF3A1 RPL24 COPS4 IPO9 EIF3G CHEK1 CIAO3 RPS21 SNRPD3 SMG1 PLK4 HNRNPL TNNT2 RPN1 RPL4 ESF1 CYCS ADSL DHX37 MRPL9 TCP1 FDXR TICRR PPIL4 SON ATP6V1A PPIH CLK2 CIAO1 ATP6V0B GRB2 ZNF492 AIRIM PSMA2 NOPCHAP1 CEP68 ING3 STARD7 TAF1D TBCB RPS27 RPE DDX27 DUT BRD8 PFDN2 SSBP3 FBXO5 WDR70 RRP9 NOC3L EXOSC5 TRAPPC8 CCDC59 NAF1 DOLK SRSF11 ATRIP USP7 ZNF763 CAP1 SNAPC5 CENPN BDP1 AURKAIP1 TPX2 C19orf53 GJA3 H2AX RPL13 NUF2 RARS2 GTF3C6 ATL2 MED22 MNAT1 PLA2G10 KCMF1 USP8 EIF3CL VMP1 KNL1 WDR55 OR1D2 NUP98 PRPF40A NDUFA11 PRPF3 GTF2H2 PFDN6 ALG14 RRP7A MCM2 RBBP6 MED28 LTO1 EXOSC3 NELFB MED1 WBP11 RPL41 COX5B SKP2 UBA2 MICOS10 REV3L DARS1 RPF1 FXN MRPS25 ECD NOP14 KDM2A VMA22 MRPL54 RPP30 CCT4 ENO1 INTS9 INTS3 MEX3A MRPL14 MRPL33 NFKBIE MIS18A UQCRFS1 AP2S1 FAU POP1 UPF2 POLR3H ARIH1 SKA3 NUMA1 SRP68 AURKB ZW10 GABPA SOD1 DDX23 CDC16 OIP5 AARS1 RPS29 EMC3 PRDM10 COX17 CHAF1A ATP6V1H COPZ1 NHLRC2 DDX59 NAPA DPH6 PRPF8 PTPA PSMB4 ELP6 TMA16 CDT1 FAM86B1 SPCS3 PRMT1 ALG1 RAD51C UTP25 PDRG1 DYNLL1 H3C13 SRSF2 POP7 HINFP POLD3 OSTC BRF1 DNM1 NPIPA1 AHCY EP400 CENPA CDC7 RSRC2 RPL10A WDR18 TP53RK EWSR1 RPL7L1 COPB1 MCM3 RGPD6 WDR7 TTC4 POLR1H YJU2B EIF3E SEC61A1 SUPT16H KAT5 C9orf78 VARS2 TXNL4B SRP9 RNF40 RPAP2 CDC40 XPO1 RACGAP1 VMA12 TARDBP SRCAP HMGCS1 KRTAP5-7 H3C15 MRPL18 VPS35 EIF3L LAMTOR2 NCAPD2 TWF1 TUBGCP5 RIOK1 MRPL45 URM1 SAP30BP RPS24 YARS2 CYS1 CDC73 ZNG1E UBA3 SETDB1 IPO13 PRC1 PRRC2A TACC3 ACD BANF1 PYROXD1 SPRTN SPC25 SRSF7 PPP2R1A EDC4 H2AZ1 PSMB5 MEPCE THOC7 TBL3 KLHL11 RPL27 UBQLN4 RPL34 ATP6V1E1 PCBP1 PHB2 LONP1 ATP1A1 ERVW-1 MRPS18B NASP HARS2 PES1 PGAM1 ORC3 SETD1A AATF MED26 RPS15 SRRM2 TOMM22 MDN1 TSEN34 WDR3 TOP2A ACTR2 NARS1 GLE1 TVP23C CIAO2B BTF3L4 SLU7 EXOSC10 TMED2 PPP6C RPA3 THOC5 RPL36AL CLNS1A TIMM22 XRCC1 DNAJC17 PSMA3 SEC61B YARS1 PCNA INTS14 TINF2 BCAR1 SAP18 DENR GUK1 HECTD1 EXOSC9 IPO7 ELOB CTR9 RACK1 LYRM4 CXXC1 NOL9 STAT5A RPS27A SAE1 NUP155 NDUFB6 MAD2L2 RPL19 MSRB1 XRCC5 SSRP1 CLSPN RPS20 TADA2A ACTR1B GMPPB NFRKB TMEM258 SERBP1 PLRG1 CYP2A13 DCTN3 POLR2F RNF4 MED29 RAD9A PHF5A GTF2E2 SRP14 DAP3 GTF2E1 MAK16 METTL14 UTP11 PLK1 KPNA6 NUTF2 XRCC6 ZNF335 EIF2S1 CMTR1 MRPS22 EIF3B SEH1L SLC25A3 RBM14 FTSJ3 HAUS8 LTV1 DHODH ALDOA BRF2 NDUFAF8 TMEM127 RSL24D1 SOD2 NVL DDX21 CHTF8 TRAIP ZNF559 NR2C2AP WDR75 RPL11 PTPN23 TSFM MED11 SF3B5 RPL9 PNKP BCL2L1 EXOC8 FOXD4 CCT5 NOL6 MRPL34 PPP1CB FAM25G TPI1 EPOP CNOT2 HSPE1 DIMT1 EIF3M RAD21 PRPF18 DDB1 SLBP COASY DNAJA3 DDX1 PPP1R12A NDUFS5 RPL8 TRAPPC11 PPAN SF3B6 EIF4B TIMM23 FBLIM1 MRPS27 MASTL DPPA2 KIF23 VPS41 NBPF11 TGS1 INTS7 ETF1 MRPL35 TRIM49C COX7C LETM1 RUMY2 FASTKD5 TTI1 GALP RPL37A PSMB2 MYCBP CENPH DHX36 MZT1 NAA25 MVD GRSF1 STX5 CRLS1 PSMD7 TAF8 SPC24 SF3B3 UFM1 PSMC6 WDR26 TSEN54 NSMCE1 MRPL32 DBF4 TUBGCP2 PPY PARS2 RPS3A PRPF4
Column: elife-57761-supp2.xlsx-Supplementary_file_2-Unnamed_3
Caption: in at least one cell line and following the removal of core fitness genes (**Supplementary file 2**)  List of core fitness genes from four different sources

Paper: PMC7591259 (part 1 of 3)
